Gene lists read by software from the paper's tables and supplementary files (Rummagene). Names were converted to human gene symbols, whatever the organism studied; row order is not kept.

Genes (1483): CTSE, CYP4F3, SPRR1B, SEC14L4, RAI14, GYPE, FAM178B, AQP1, DUSP16, OLFM2, BCAR3, ITK, GLT1D1, NFAM1, AZIN2, MCEMP1, PCDHGB7, FASLG, MMP9, GZMH, TFCP2L1, PCDHGB3, SFRP1, KLRC4, BICDL1, FGF9, SASH1, GP5, SMIM10L2A, TUBB1, XKR6, BNC2, CYP1B1, NHS, ABLIM1, SH2D2A, KLHDC8A, SLC46A2, CAMK2D, PPP1R14A, RNF182, KCNJ15, ANK1, TMEM38A, DZIP1L, SH3RF2, TKTL1, IL31RA, FUT1, HFM1, SPRR2D, GCNT3, ELANE, STK33, LAMC2, ROR1, DUSP8, MAP1B, DCLK2, ARHGEF10L, SERPINE2, SEPTIN3, CD7, FGFBP2, MAMDC2, GYPB, KCNK13, TSPYL5, CTTN, CLDN10, ERBB3, ABCB4, HBB, GPRC5A, CLEC1A, CAMK4, GPM6A, SOWAHC, CHI3L2, IGLL5, SLC7A2, EVC2, ZAP70, ARPP21, MEFV, CEP15, FBLN1, MTUS1, TPD52L1, FAM241B, VPREB1, TSPAN6, CNTNAP2, LTF, PPM1J, PECR, SCUBE1, KDF1, LRRC7, ASGR2, ZDBF2, MAF, CNR1, AXIN2, PTCH1, PF4, PTCRA, TNS1, HFE, ADAMTS5, PATJ, PGM5, CFAP73, PLSCR4, HKDC1, CLDN5, PID1, TRIB2, TMPRSS3, KCNA5, EPB41L3, TMOD1, IL23R, GLS2, NMU, NUP62CL, ADTRP, DMPK, LTA, ASAH2B, ICOS, FXYD3, EFNA5, TRIM7, PEG3, HPSE, NXPH4, DAPL1, BMX, CHI3L1, TSPAN18, ARC, SORCS3, CYP46A1, PLEKHA1, RIC3, ZNF90, CA1, FRAS1, ARSG, MB21D2, LOXHD1, DEFA1, ABCD2, OR6K3, TRIM17, PAQR9, SACK1F, KIF5A, CYGB, SELENOM, CD79A, SDC1, NOTUM, AJAP1, PGLYRP1, H2AC13, GZMB, RUBCNL, C5AR1, DLG3, FZD9, EPHB2, PRTN3, NKAIN2, WT1, PCYT1B, SPINK2, CDHR5, XK, MAL, CACNA1I, COL12A1, CAMK2N1, IGSF22, KRT5, PLA2G2D, HP, CCL2, IL7R, PAPPA, ITGA2, SH3D19, CEP126, KLC3, BICC1, SAA1, CLEC4E, C8orf88, SULF2, MXRA5, ZBTB46, ADAMTS9, ITPR3, LEF1, MMP7, MYT1, FAT1, GGTA1, FSD1, GPR155, BTNL9, ITGA3, MYBPC2, NT5E, CHST3, XCL1, HLF, CXCR5, COL1A1, VEPH1, TLR10, TCEA3, LY6K, CPS1, TINAGL1, CYP2S1, WLS, DBNDD1, TNK1, FN3K, FA2H, SPOCK2, DPF3, FAT4, CDH3, TRPV4, TCL1A, CRB2, SLC44A4, AVP, TIAM1, DOK6, CYP27A1, ADAM23, KRT72, LDOC1, HBA1, ATP2C2, ANKRD34B, SPTBN2, ANO9, PKIA, N4BP3, MTX3, TPRG1, ELOVL4, FLT4, BAIAP2L1, H2AC21, NNMT, PNPLA1, HDX, TENM1, PODN, CXADR, WDR17, AMPD1, ZNF483, MEOX1, FGFR2, SHISAL2A, CYP4F12, FGF13, ONECUT3, VGLL3, GPR68, H2BC13, GGT5, CD27, B3GALT2, TGFB2, LRP1, L1TD1, RASIP1, PI16, SPTA1, AMOTL2, PRKN, FAM169A, VWA2, H1-5, FCMR, REG4, TTC39B, LRIG1, RIMS3, RAB30, SPIB, RHBDL3, PKIB, ISG20, NEXMIF, FOXQ1, BACH2, RHCE, MCOLN2, GNLY, LCN8, CXCR3, POU5F1B, KCNK10, NEBL, AHNAK2, TRAT1, DDR1, RYR3, UNC45B, SDK1, SPOCD1, DSG2, QPCT, APCDD1, RFESD, CA4, EVC, DKK3, MAOA, KLRB1, P3H2, ALOX12, IGF2, CAMKV, C1orf116, PITX1, PF4V1, THEMIS, S1PR5, KLRC3, GRAP2, STAR, KLKB1, GZMA, EGLN3, ST6GALNAC1, KIAA1671, DENND2B, HBQ1, VIPR2, FAM171A1, CLEC5A, CCNJL, HR, PPBP, TSPAN9, KLHL29, PLOD2, KRT19, FABP4, KIF5C, CHMP4C, VWA1, ZMYND15, APBB1, RNF212, RGS6, MDFI, KCNS1, CD160, SYNM, TMEM221, FAM153A, SDK2, CLEC10A, FLT3LG, ETS1, NSG1, CMTM5, MFSD2B, FRMD6, TFPI2, PCDHB13, CLEC17A, KLRF1, LOC124903372, ZC2HC1A, TMEM63C, H3C13, LTB, LCN10, PPEF1, ACSS3, ENPP5, WWTR1, GIMAP5, BHLHA15, ARG1, SAMD3, DEFA1B, CCR7, MID2, MYL9, CLEC4F, GATA1, IL1A, BLNK, SLC30A4, SLC16A10, MIPOL1, HPR, PFN2, RAG2, SKAP1, DPPA4, SUSD3, XDH, CDK5R1, FXYD7, VIPR1, PREX2, PLXDC1, LOC124906010, GOLM1, ABCA13, CGN, SIGLEC9, SLC16A11, B4GALNT4, ACVR1C, PAWR, SLC6A9, APBB2, RELN, GPR25, ERVMER34-1, FZD3, CALD1, RTP5, AXL, MAP3K9, ZBP1, PRSS16, NRXN2, SLC16A6, CCNI2, CCDC50, MAGEE1, H3C4, SDR42E1, TENT5B, RHAG, VSTM2L, PLA2G7, KIRREL1, CUX2, IKZF3, CD1A, LGR4, SBK1, KCNE5, PKP2, KRT17, FPR2, ADAMTS3, SLAMF8, METTL27, CECR2, RAPGEF5, HS3ST1, CYP2J2, CD28, ELFN2, FCAR, TNFSF12, LYPD6B, NCKAP1, RHPN2, ABLIM3, CCR4, TARM1, LRP6, SERHL2, ZNF683, BCL11B, ZFP37, CTLA4, NR2F2, GZMM, SCN9A, TTC39A, TMEM169, EPN3, TJP3, GDF7, MFAP3L, S100A9, URAD, KIF26A, RASGRP1, PLVAP, CYYR1, GIMAP4, NETO1, HTRA1, SNCA, SCNN1B, UBASH3A, SKIDA1, FAM167A, ITGB4, CD22, CXCL8, PTPRK, LCK, ARFGEF3, HEMGN, MPDZ, RASSF6, CYBB, ORM1, CCR9, CD6, YBX2, SCN3A, TMEM45A, PBX1, CD1C, HEPACAM2, DEPTOR, NECTIN3, PLEKHB1, ACER1, BTLA, KCNA2, PCDH1, TMEM204, TSHZ3, IL32, MYO16, RGS9, SCEL, LCN2, TOX2, CD177, ANKH, ERVFRD-1, GP6, BPGM, LIPH, OSBPL10, SHISA7, SLC14A1, GP9, CEACAM3, FBLN7, SDSL, AKAP5, FAM110C, EPHA2, CDC50B, LPIN3, SCML1, LRRK2, DMKN, ACSL6, EOMES, GABRE, FBN2, GPAT2, SOX8, A4GALT, MFAP5, CD3D, PLCG1, NEIL1, PRDM5, CCDC68, KLHL14, PARM1, LMTK3, CA12, GBP1, CACNA2D2, TTLL6, LGALSL, LY6G6C, RUNDC3A, FKBP10, FFAR1, ENHO, NFIB, CD48, NIPAL4, LAMA3, RNF157, NPAS2, TBC1D9, TFF3, SH2D1B, A2ML1, COLGALT2, TC2N, SFN, LILRA4, BASP1, LARGE1, PARVA, YAP1, LDB2, CD5, MNX1, ALDH1L2, IGSF3, GYPA, SPX, KBTBD12, IL17RB, DYTN, FLT3, DNAH2, CEACAM6, CORO2B, MYBL1, HOXA3, CDHR1, HID1, ATP1B2, ST6GALNAC3, CLEC4C, TRABD2A, ACKR1, NXN, SGPP1, ZNF80, H2BC21, GJA1, CRIP3, CEACAM8, PRKD1, COL17A1, ARL4C, CD2, CCND1, KLRK1, RPGRIP1, FCRL2, NRG1, PLXNA4, TUBAL3, IL21R, LPAR4, HRK, CD8B, NELL2, HTRA4, RTL3, HTR3A, LARGE2, CD226, CD300E, NLRP7, CPA6, S100A2, GPR3, FGD5, PRKG2, GPR173, XCR1, MECOM, EEIG1, PRR15, ZNF205, ZC3H12B, SLC16A2, CA6, JUN, IRX1, TBC1D4, MAMLD1, TCF7, S100A14, DRC2, MARCO, NOS1AP, PCDH9, ADRA2C, PRDX2, SGSM1, MYCL, ARHGEF37, EXPH5, SH2D3A, NFASC, ZNF831, STAT4, ADCY2, MYCT1, DKK1, ROBO1, RETN, CLEC4D, NUDT11, CRISP2, CDH2, VWDE, OR6N1, GOLGA7B, HS3ST5, SCML4, FOXP3, PTPRD, CLXN, RIPOR3, SLC4A10, PDGFB, SNX22, TNFRSF13C, SLC12A3, DOC2B, DSC1, RNF150, SLAMF6, PLLP, RGS16, KCNA6, CLEC2L, GPRASP1, PEG10, ST8SIA1, NUAK1, LILRA6, PMP22, THRB, EBF1, SLC22A23, PAX5, CD101, UPK3A, PHOSPHO1, BEST3, COL6A2, TSKU, XPNPEP2, TENM2, H2BC12L, PDZD4, XKRX, BOK, CDHR4, DNAJB5, SIGLEC1, ARHGEF12, RBM11, WNK2, SLC2A12, HHLA2, DES, PROKR2, CARNS1, FOXO1, COL4A3, OLFM4, IRF6, IL2RB, LGMN, THBS4, PCSK5, FHIP1A, DDX43, PXDN, RORC, WNT7A, ARHGAP42, ZDHHC11B, CD40LG, TSHZ2, H2BC5, DENND2C, ITIH5, FRZB, ANGPTL4, BCAR1, PRSS23, MAP9, ITLN1, FMO2, SEMA5A, GAL, CRYBG2, FCN1, SEC14L2, DUSP10, GPR87, APBA2, NRGN, NAP1L2, KCNG1, HOOK1, LRRN3, KIF19, ANKRD18A, CCR2, GATA3, RAB11FIP4, SOX4, HSPA4L, MPZL2, CDX2, PKP1, AK7, ADGRD1, RRAS2, RGMB, B3GNT7, APP, ELAPOR2, SOX6, VIL1, B4GALNT3, MME, SHROOM1, FCRL6, MAP7D2, SIRPD, FHL2, CRB3, ZBTB32, RHOD, SAMD12, PLCH2, GLDN, PLEKHD1, SLC6A4, COL5A3, ITGB3, SLC35D3, NUDT10, FLRT3, ANGPT1, EML5, S100P, ST6GAL2, LGR6, NR3C2, KRT14, ABLIM2, FAM81B, KLHL30, RUFY4, CCDC141, PLEKHH2, KLF1, DAAM2, ELOVL3, ZBED2, ESRP1, SLC22A3, GPX3, C12orf42, RPS6KL1, FBXL16, SYNE2, STAC, IL18RAP, DLEU7, SEMA6A, PHEX, TMA7B, CCR6, STC2, SLCO2A1, RAPH1, EPCAM, ABCG2, CDHR3, GPBAR1, ATG9B, ANG, ARPIN, GPR171, CPE, SNTB2, PGBD5, PRKG1, TEAD2, KCNK1, SCARA5, LRFN2, NUAK2, RASAL1, KIR3DL1, VSTM1, RNF152, MAOB, KLHL32, TAL1, LRRC2, TLR8, KLK10, KRT80, C14orf132, SMPDL3A, CDA, ALOX15B, CEMIP, H4C3, HBD, GNG11, RIPK4, H1-3, GIPC2, TTC22, PADI2, TLE2, PIEZO2, RORA, LRRN1, MAGED4, PPFIA4, LIMCH1, SLC18A2, FOLR3, SLC38A11, S1PR3, F5, TNIP3, KCNC3, RFPL2, VIT, SLFN12L, HAPLN3, KRT6B, CKAP4, ACVR2A, MANEAL, NRXN1, C19orf81, WFS1, PI3, HPCAL4, TCN1, TUSC1, ESPN, TIGIT, CARD11, PTPRS, DSC3, UBXN10, TGM2, CLEC6A, OLR1, KIR2DL3, SFRP4, FAXDC2, NEDD4L, GNG12, RADX, SPEG, GNAO1, NFIA, TREML1, MORN3, CD8A, ALDH1A3, LAMB1, MYL4, DPYSL4, SLC22A31, TIMD4, PKHD1L1, CRACDL, GCNT4, COL6A6, TTC16, ESM1, FAM184A, IPCEF1, MS4A1, CTSG, KEL, STEAP4, RTKN2, FCRL5, FJX1, OLFM1, DIP2C, TRPC6, S1PR1, PCLO, CX3CR1, MCC, TNS4, P2RY10, TNXB, NKAPL, MYO6, CES1, PTGDR, ART4, MYO10, GRHL1, SHTN1, SVEP1, CCNA1, PMAIP1, GPT, NCR3, MMP8, ODAD2, BEND7, EMP2, SLC1A7, FGF17, HBA2, VAT1L, SLC47A1, GNAZ, NID2, CCL22, PKLR, HOXA4, NAV2, LILRA5, CLCN4, PDE5A, HMGA2, PMEPA1, SLC4A1, CHST1, SALL2, TIMP3, WDR49, CNN3, IRS1, PLEKHG1, PDCD1, TJP1, RAB19, RASGRF2, SIRPG, PNOC, LRRC75A, IL12RB2, AFAP1, CR1L, THBS1, PYHIN1, CTSV, ARHGAP29, PRCD, COBL, MXRA8, ADAM19, NTN1, INHBA, SERPINB5, ALAS2, FBLN2, ACSBG1, EPHA4, DOK7, SLC6A8, TMEM40, PPP1R13B, MPEG1, SEPTIN10, IFNLR1, COL19A1, COL4A4, DEFA4, CDS1, SLC10A4, FMN1, UGT3A2, ZSWIM5, PLBD1, LAMP5, TGFBI, MAL2, KRT73, CLIC5, MYH10, RBPMS2, NTSR1, LAMB3, SMARCA1, PERP, PARD3B, GIMAP7, COL26A1, OTULINL, PLS3, ARHGAP39, SOX5, GJB5, PPP1R9A, GPR15, HEG1, PCSK1N, AHSP, PLEKHG4B, GALNT5, CDH1, CAV1, PPP2R2B, PLEK2, VCAM1, SLC16A14, S100A12, LCNL1, ZNF365, SMIM1, ANXA5, GJB6, ARK2C, GAD1, LAT, SCIMP, TUSC3, MYO1E, PRLR, EPOR, NCS1, MOXD1, HHIP, SRPK3, SPESP1, COL16A1, PACSIN1, STAB2, SHROOM3, EPN2, OSMR, SLC35F3, LIN7A, LYPD3, C1orf226, CDC14B, TRIM29, FCER2, DIPK1A, MTMR11, ATP1A4, PTGES, ANO1, BMP3, FRMPD3, SIT1, MAP2, SLC45A1, IFIT1B, FREM1, AQP10, KLK7, BMP2, WNT10A, CYP4F22, SMPD3, DEGS2, C3orf52, GNAL, COL6A3, CHL1, LCT, NPM2, TLCD4, BEND2, FHDC1, SLPI, KRT16, NFATC4, TACC2, RTN1, LAD1, JAKMIP1, RETREG1, ANO5, AASS, CRYM, XCL2, NRP1, PHLDB2, MS4A2, MAEL, CXCR6, CLIC3, SCT, STOX2, CA3, TRIM10, FAM221B, NUGGC, ANK3, PLAG1, ENKUR, PADI4, NAP1L3, MEGF10, KLRD1, EFNB2, RAG1, CD248, SLCO2B1, AKAP12, KRT13, MGAT3, PRRT4, CMKLR1, TMEM132A, CPAMD8, BPI, CDC42BPA, SNAI2, ORM2, HCAR3, RPH3A, MAN1C1, DTX3, NEFH, CSN1S1, TSPAN5, MPPED2, GABBR1, CMTM8, TNC, SH2D4B, ARHGAP24, SLC51A, ITGA8, SIRPB1, APLNR, PGAP4, PKDCC, VCAN, CCDC152, NMNAT2, CD72, CACNG8, VPREB3, BCL2L15, HOXA2, COL6A5, TSPO2, SOX9, H1-2, ANKRD55, LSR, EHF, GDA, NECAB1, EPB41L4A, VSIG1, PLEKHG5, B3GAT1, IRF4, GZMK, CXCL12, RND3, CHDH, SLFN14, HBM, SNPH, CD3G, WWC1, RAB36, MAPK12, ANKRD63, H2BC12, BLK, PLPP4, CR2, FAT2, DTX1, CLEC7A, SPTB, ALDH1A1, S100A16, PTPN3, NAGS, FCRLA, RHD, GPRC5D, DPP4, ELAPOR1, ANXA3, ZNF462, CHIT1, KCNH2, APOC1, IGFBP3, DTHD1, HABP4, OSBP2, SERPINB10, ARHGAP6, CRISP3, PRF1, KCNIP1, PPL, TMPRSS4, SLAMF7, IL40, CD247, AP1M2, KCNA3, PRRT2, ZNF300, SEC14L5, FBLN5, RBMS3, FCRL1, CAVIN3, IGSF9B, MAGED4B, TBC1D12, RBM20, CLDN1, EGFR, CD3E, CXCL2, KRT6A, A2M, YPEL4, ATP6V1C2, MORC4, XG, IGFBP5, SYDE2, GPRIN3, FABP3, LRRC4, GLDC, SEPTIN1, CRTAM, ADD2, HDGFL3, TBX1, MISP, ARNT2, DSP, KLF5, H2BC18, CXCL16, FRMD4A, ANKRD28, FBXO2, GFPT2, CD14, UTS2, FPR1, CHRM3, FCRL3, KLRC1, CD19, EBF4, CATSPERB, KNDC1, DNAJA4, COL24A1, LBH, PCOLCE2, DOCK9, ARHGEF4, DMTN, CYB5R2, CAMP, TTN, SGCE, GPR84, TACSTD2, PAGE2B, DNTT, GXYLT2, SPTSSB, SELENBP1, PCED1B, ZNF835, TNFRSF13B, TMCC2, ADAMTSL5, ABI3, SMOC1, NRCAM, SCNN1G, TMEM98, SLC25A21, CLTCL1, SMIM3, SLC7A3, EDAR, H2BC4, DPYSL3, SLC28A3, EFEMP1, CD8B2, PTGER1, TMEM45B, RAB3IL1, NIBAN3, CLDN4, TMTC1, TMEM92, POU2AF1, ADAMTS4, PDZK1IP1, CCDC80, KLF12, TEAD1, GJB3, HBZ, ERRFI1, RBP7, CD5L, PM20D1, SORCS1, SLC18B1, DEFA3, CPED1, CPNE5, KIF21A, H2AC20, CXCL5, AMIGO1, GSDME, ID3, COL8A2, ANTXR1, SUSD4, FIGN, EPB42, WNT9A, MYLK, BEX5, SYCE1, SLC11A1, ANKK1, H1-4, ISM1, NTRK2, GRTP1, TRPM6, SGCD, SLFN5, SLC2A4, PRKCG, KRT1, CCN2, SEMA3C, SNX7, HOXA6, MEX3B, WIPF3, SLAMF1, KLRC2, COL1A2, ABCC3, P4HA2, IL15, MYEF2, TBX21, CD200R1, DSG3, NCR1, DNASE1L3, EPHX2, ZNF883, CXCR1, C1orf115, SLAIN1, ATOH8, FERMT1, LY9, PKP3, ZNF208, TGFBR3, CNR2, ACHE, MET, ZNF860, GALNT18, SLC22A17, ZNF215, CEACAM1
Column: Table_2.xlsx-Table_S2_DEGs-Unnamed_0
Caption: analysis with edgeR, which resulted in the identification of 2,170 differential expressed genes (DEGs; **Table S2**)  Click here for additional data file

Genes (1512): VIL1, C12orf42, KCNA3, MAL, LEF1, RNF212, DNAJB5, RAB11FIP4, FA2H, ANTXR1, TSPAN5, FCER2, COL1A2, DGKK, DMKN, VSTM2L, MCC, TTC39A, H2AC8, MS4A2, LPIN3, CYP27A1, SCML4, KLRC4, MDFI, IFNLR1, TMEM45A, KLRF1, MNX1, FLT3LG, MAMDC2, TMEM132A, CR1L, BCAR3, CDC42BPA, DLG3, SLC16A2, FCRL6, FHL2, EPB42, UBXN10, TLCD4, SH2D1B, MORC4, NRCAM, KLRB1, CDK5R1, MYLK, ALOX15B, CD3E, PLCH2, ARHGAP6, SPTBN2, ACVR1C, PRSS23, LAMB3, TTC16, HBM, MYL9, MYH10, APCDD1, HID1, HEPACAM2, HAPLN3, H2BC18, HTRA1, DEFA1B, LAMP5, GZMA, WDR49, SYDE2, RIC3, PRLR, CEP15, H4C5, SLC45A1, SELENBP1, LRRN1, TNFRSF13C, FRMD6, KIAA1671, CLEC10A, RGMB, VPREB1, CLDN5, SLC35F3, ZFP37, SDK1, SPIB, AQP10, GGTA1, DNTT, NUGGC, GLS2, KRT14, BTLA, ORM2, S100P, A4GALT, BMP3, FCMR, LSR, MAL2, STAB2, RHOD, SMARCA1, GJA1, TREML1, SLC38A11, PCED1B, KCNE5, TMTC1, H2AC12, CCR6, SPESP1, DMPK, CDH3, IL15, ADAMTS3, N4BP3, PLEKHG5, RRAS2, BACH2, LCN8, RASAL1, RETN, COBL, EPPK1, KLF5, ROBO1, COL6A3, CEACAM6, TMEM92, PKP2, KCNK13, FCRL1, ZNF883, WWC1, P2RY10, IL7R, PERP, PTPN3, GABBR1, COL6A6, SRPK3, VSTM1, ESRP1, PCLO, SCNN1B, BCL11B, SPTSSB, C3orf52, GPR155, ITGB3, DENND2C, PCDHGB7, BCL2L15, LCN10, PTPRK, ANG, PLCG1, PPP1R9A, GPRC5A, RTL3, INHBA, CHDH, DNAH2, GP6, OLR1, EPHA2, SAMD3, CLDN10, FUT1, XG, RTKN2, RAB19, HKDC1, GAD1, ESM1, SLC28A3, EPB41L4A, H3C4, ACHE, FIGN, AVP, CCDC68, H2BC3, TRABD2A, FAM169A, CLEC4F, EPN2, NCOR2, TCEA3, MTMR11, KCNK1, ARHGAP42, SHTN1, NUP62CL, LILRA4, LRRK2, PHOSPHO1, ERRFI1, PLS3, KLRC3, SFRP4, EDAR, ANO1, H2AC18, TENM2, PPEF1, KRT17, PPBP, PITX1, CMTM8, NRXN1, CRIP3, KIR2DL3, CD28, LILRA6, TFF3, KLC3, PCDHGB3, CORO2B, FERMT1, MFSD2B, NELL2, HHLA2, H3C11, PADI6, GLDN, SPTA1, CRISP2, ARHGAP24, BMX, PMAIP1, DLEU7, RAB36, GPX3, DKK1, MAGED4, CA4, TSPO2, BPI, SLC1A7, ARG1, GIMAP5, TINAGL1, TBC1D4, HABP4, ABCD2, PCDH1, CR2, TLR10, IL12RB2, S1PR5, FABP3, BICDL1, PF4, MECOM, SOX8, ZNF595, TMOD1, SLFN12L, CFAP73, TNK1, CLEC4D, LRFN2, DAPL1, PRKN, KLHL29, MAOB, EMP2, CTTN, CPNE5, EHF, CALD1, GNG12, SASH1, TMEM45B, NEXMIF, CD3G, RAPGEF5, NAP1L2, CD72, VPREB3, ATOH8, NUDT11, TKTL1, LYPD3, ZNF683, FXYD3, EXPH5, B3GALT2, SOX6, ANO5, TRIB2, SLCO2B1, SUSD4, SLC22A31, TCN1, FN3K, ITIH5, TCL1A, CD19, FBXL16, KCNK10, WNK2, KIF21A, GDF7, CCDC141, SLC7A3, CA6, HOXA6, PTPRD, TGFBR3, ZBP1, HFM1, PGBD5, SERPINB5, BEX5, LAMC2, QPCT, ALDH1L2, LCK, NPM2, L1TD1, CLDN1, PLEKHG1, MAF, RHEX, CLEC5A, COL26A1, SSTR3, TFPI2, SPINK2, GALNT5, HTR3A, ICOS, AASS, SOX9, NEFL, TTC22, ARHGEF4, COL19A1, DEPTOR, SLC18B1, NEFH, S100A2, PRDM5, PNOC, APBB1, FBLN7, RYR3, ACSL6, DOCK9, SLC6A9, ROR1, TUSC3, RHBDL3, SLC7A2, TACC2, KRT73, DNAJA4, RHCE, FCRLA, CECR2, PBX1, CXCR5, PRKG2, PEG3, VCAM1, NEDD4L, PARVA, TLE2, CRB3, PKIA, GOLM1, LGMN, TFCP2L1, WT1, LRRC75A, H3C2, CXCL12, TMEM221, VIPR2, MID2, TMEM40, EVC2, KLHDC8A, SPOCD1, CACNG8, PLEKHB1, FLRT3, XKR6, ZNF208, SBK1, DUSP16, PI16, HEMGN, CGN, CYBB, LAMA3, ZC3H12B, MPZL2, SERHL2, OSMR, BHLHA15, IL18RAP, BCAR1, STAR, PRSS16, RBM20, SLC11A1, ATP1B2, CHL1, ZNF90, CCNA1, HSPA4L, SLC44A4, MAEL, MET, TSHZ2, TRPV4, CYP46A1, MFAP3L, SDSL, CNTNAP2, AK7, DEFA1, ZNF300, TIMD4, PTGDR, RNF150, ADAMTS4, ARHGEF10L, ZC2HC1A, SLC4A1, PACSIN1, NAV2, MME, BASP1, GLT1D1, PADI4, MAP3K9, AKAP12, GRHL1, SEMA6A, DSG3, CSN1S1, HMGA2, S100A12, MISP, H2BC13, PLXNA4, ZNF835, FPR1, NFASC, LGR4, VCAN, HOXA3, POU5F1B, CRISP3, DMTN, MAMLD1, MPDZ, SOX5, SFN, SLFN5, GCNT4, SLC2A4, SLC35D3, TTN, ANXA8L1, ITGA3, CAMK2N1, LDB2, SCN9A, RGS6, ZSWIM5, DUSP8, MYO10, CD7, EEIG1, ABLIM1, GBP1, SPTB, MS4A1, CD101, CEMIP, TBX21, FBLN2, LGR6, STAC, CES1, CCR2, ID3, GNAO1, MYBPC2, LIN7A, XPNPEP2, RFESD, NFAM1, PAQR9, BLNK, MARCO, GPR87, NPAS2, SLC16A14, GPR171, FCRL2, CCN2, MYL4, LILRA5, PLEKHG4B, JUN, PRTN3, SACK1F, PAPPA, SORCS1, KCNIP1, ADAM23, KLHL32, BTNL9, MGAT3, FOXP3, IL2RB, SIGLEC9, SLC2A12, MANEAL, EGLN3, NT5E, IL31RA, RIPOR3, GP9, PAX5, H1-3, COL24A1, CTSE, GLDC, GPBAR1, CXCL2, ELOVL3, RAG2, PRF1, TNS1, FBN2, CRTAM, NIBAN3, FGF9, PFN2, CEACAM1, F5, CD8A, RELN, YBX2, NTN1, GJB5, DPF3, RIMS3, CKAP4, SLFN14, RBM11, H1-2, LARGE1, PLOD2, CXCR3, TBC1D12, SLC16A6, DKK3, SPRR1B, ODAD2, MPEG1, MB21D2, PTPRS, SEMA5A, MEFV, CHIT1, CHST1, RORC, FOXQ1, ZNF215, S1PR3, SLC16A11, SDR42E1, PKHD1L1, EML5, RUBCNL, WIPF3, LRRC7, SHROOM3, EFNB2, ADAMTSL5, A2M, RORA, MYO16, GYPA, RNF182, RND3, FOLR3, CD14, CCNI2, URAD, XK, SMOC1, SPX, MYCT1, FAM81B, KCNH2, GJB6, SEC14L5, H3C3, B3GAT1, C14orf132, CD22, TENT5B, KLK10, CHMP4C, KDF1, THRB, ETS1, SKIDA1, KEL, LARGE2, DOK6, SERPINE2, VSIG1, NFIA, ELANE, CLEC1A, PHLDB2, TMEM63C, GP5, TUSC1, GPR25, BEND7, MMP7, MIPOL1, SLC22A17, CDS1, ST8SIA1, LRRC2, ABCB4, ATG9B, PEG10, ANO9, LCNL1, METTL27, ITGA8, ANTXRL, GYPB, KLRC4-KLRK1, DIP2C, KCNA5, ITPR3, KLHL14, HS3ST1, TIMP3, PLXDC1, PDZD4, H2AC19, PECR, GATA1, RAI14, CLIC3, HBA2, MAPK12, CDC14B, FAM153A, IL1A, FAM178B, FAT4, PCDH9, FAXDC2, COL17A1, SGPP1, LBH, ZNF483, GNAZ, SMIM3, B4GALNT4, ANKK1, SNTB2, S1PR1, ACER1, RAB30, SPEG, RAPH1, DNASE1L3, CYP4F22, NLRP7, JAKMIP1, AHSP, SLC47A1, PCSK5, CXCR6, C1orf226, GDA, VWA1, ZNF831, ITK, NKAIN2, DENND2B, SMPDL3A, H3C1, PLA2G7, NMU, MAP1B, CNN3, TNXB, CDX2, RASGRF2, PCOLCE2, CXCL8, SPRR2D, WDR17, CXADR, TSHZ3, SLC51A, SDK2, BLK, LRP1, CX3CR1, ARPP21, SEMA3C, SYNM, ATP6V1C2, SPOCK2, WLS, MAGED4B, HHIP, RPGRIP1, TPD52L1, GRAP2, SHISAL2A, B4GALNT3, ACKR1, EBF1, TRIM10, PIEZO2, MEX3B, DSC3, CYB5R2, LRIG1, HBZ, KCNC3, ATP2C2, SLC6A4, SYNE2, SLC12A3, H2AC17, PRKD1, KRT1, ABI3, NUDT10, AMPD1, OTULINL, ANKRD18A, ZAP70, NUAK2, BPGM, LTB, KBTBD12, CMKLR1, HOXA4, MFAP5, RTN1, ZMYND15, MEOX1, KIF26A, HBD, GNAL, PHEX, WNT10A, FPR2, GIMAP7, RETREG1, CCL3L1, ISG20, H2AC15, LIPH, TRPM6, ELAPOR1, DYTN, OR6N1, GPR15, SLC4A10, LAMB1, MTUS1, CCL2, TMEM98, DAAM2, PF4V1, CLEC6A, RAG1, LRRN3, IGSF22, KCNJ15, MYBL1, GJB3, DSG2, ZDBF2, TSPAN6, SCT, FABP4, NXPH4, RBMS3, FXYD7, SGSM1, DPYSL3, GZMM, ABCG2, PPP2R2B, COL1A1, DPP4, PPM1J, NTRK2, TNFSF12, TUBAL3, IKZF3, EPHX2, CD300E, SH3RF2, DCLK2, MYCL, TJP1, KCNA2, SGCE, SLC22A23, ASAH2B, OLFM2, ANK3, SNCA, SLC25A21, SALL2, PGM5, DBNDD1, CEACAM3, TBC1D9, CUX2, CD48, GPR173, CACNA2D2, KRT80, S100A14, CCDC152, SAMD12, PATJ, PADI2, ANXA3, EPCAM, ARNT2, ANKH, IRX1, MYO6, SLAMF1, AHNAK2, KIRREL1, NNMT, ZNF365, CHI3L2, NRG1, NEIL1, SIRPB1, TCF7, KIF19, IRF6, MAP2, SYCE1, ZBTB32, RBP7, FASLG, SLPI, SH3D19, SMPD3, H2AC16, SEC14L4, H2AC21, MAGEE1, CDHR3, SHROOM1, DOC2B, CLIC5, HLF, DEGS2, PKLR, KRT6A, NR2F2, VAT1L, TSPAN9, ZNF462, NUAK1, EOMES, ALAS2, CDH2, FMN1, ADRA2C, PKIB, ORM1, DRC2, CXCR1, TRIM29, SLC18A2, VIPR1, SELENOM, SLC16A10, ALOX12, FCGBP, TTLL6, SLC30A4, CACNA1I, ARHGAP29, CD6, KLF1, KLHL30, ACVR2A, BICC1, ABLIM2, ABCC3, ITGA2, H2AC20, TC2N, PLBD1, SKAP1, KRT13, CRYM, MXRA8, FBLN1, PM20D1, IL23R, RNF152, TACSTD2, ENPP5, EVC, ART4, NIPAL4, TRAT1, MORN3, ADGRD1, RAB3IL1, CCNJL, MMP9, SCIMP, CYB561D2, PLA2G2D, CYP4F12, CCDC50, XCR1, AMOTL2, PLEKHA1, FGF13, ITGB4, TMPRSS3, FGFBP2, CD177, CD248, PAGE2B, SNPH, TOX2, ANKRD63, HDGFL3, RASIP1, IGL, CNR1, SERPINB10, KLF12, TNC, HPSE, DDR1, ADTRP, WNT9A, SFRP1, LILRA3, GPRASP1, FLT3, XDH, STAT4, HEATR9, COLGALT2, CLTCL1, KCNG1, P4HA2, HTRA4, EGFR, ARFGEF3, MOXD1, RGS16, GPRC5D, SULF2, CCR4, SUSD3, GYPE, SCN3A, GOLGA7B, ONECUT3, CD5, ACSBG1, SLC46A2, H4C12, S100A16, CD160, KIF5C, RHD, EFEMP1, WFS1, CDC50B, RGS9, NSG1, HPCAL4, CLEC2L, FAM110C, ADAM19, FCN1, SCUBE1, SCNN1G, DSP, ARL4C, CA3, APLNR, TEAD2, GPR3, CLXN, NXN, APP, PPP1R13B, FZD9, PDE5A, TGM2, KIF5A, SEC14L2, DEFA4, UPK3A, PCSK1N, GNG11, EPN3, PGLYRP1, LPAR4, ABLIM3, POU2AF1, MAOA, EBF4, HFE, CAMP, PCDHB13, IL17RB, CTSV, XCL1, OLFM4, PGAP4, NRGN, GNLY, CYP4F3, CYP1B1, CCL5, HEG1, ANKRD55, ZDHHC11B, FFAR1, CTLA4, ISM1, CD40LG, IRF4, SH2D4B, KLRC2, PRR15, SLC22A3, MTX3, TARM1, OR6K3, IL21R, GAL, OLFM1, NECAB1, CPE, KLRC1, ARSG, FKBP10, PPP1R14A, NCR1, PXDN, UNC45B, TMEM204, GATA3, RHPN2, SLC10A4, GCNT3, H4C3, COL4A4, UBASH3A, GALNT18, COL4A3, CAMK2D, YPEL4, NR3C2, TSPYL5, NKAPL, MYEF2, H3C13, SLC6A8, ESPN, BAIAP2L1, FAM221B, CEP126, CEACAM8, MCOLN2, CD226, TMEM38A, COL6A2, C8orf88, FHDC1, KRT5, CPED1, CD79A, TMEM169, GIMAP4, EFNA5, VWDE, SLAMF8, NCKAP1, CRB2, HCAR3, CDHR4, LY6G6C, VWA2, PRR33, C5AR1, PREX2, NHS, FRMPD3, LRP6, TNS4, TGFB2, VEPH1, COL8A2, MAP7D2, HDX, FCAR, CPA6, LIMCH1, IGF2, GABRE, CD8B2, GPR84, ST6GALNAC1, PYHIN1, CRACDL, GXYLT2, ANK1, STOX2, ITLN1, BEND2, ERVFRD-1, SIGLEC1, RFPL2, SNAI2, KRT16, PLVAP, STEAP4, TMPRSS4, GIPC2, DTHD1, ZBED2, PLEKHD1, CLEC4E, HBQ1, ELOVL4, SIRPD, LOXHD1, H2BC12L, DUSP10, PPFIA4, CD200R1, C19orf81, CHRM3, ADCY2, PRKG1, ZNF205, PLLP, FAM184A, LDOC1, CTSG, RASGRP1, CLCN4, FCRL5, TRIM17, TBX1, CD8B, SLAMF7, SCML1, ADAMTS5, CLDN4, TGFBI, MAN1C1, LAD1, DDX43, RUNDC3A, TJP3, CAV1, CLEC17A, H2BC12, FAT2, CAMKV, CPAMD8, RHAG, DPPA4, FLT4, TEAD1, EPHA4, CCND1, GZMB, SIRPG, TRPC6, FOXO1, RIPK4, KIR3DL1, EPHB2, ENKUR, ST6GAL2, RPS6KL1, AKAP5, ANGPTL4, CD5L, SH2D3A, SLCO2A1, XKRX, VGLL3, TPRG1, CD2, TIAM1, NCS1, SCEL, IRS1, C1orf115, THEMIS, DSC1, THBS1, GZMK, PLSCR4, TMCC2, CPS1, KLK7, PTGES, PLEKHH2, PODN, NOTUM, LAT, PMP22, RUFY4, ZBTB46, AXL, UGT3A2, CCR7, PMEPA1, BNC2, CARNS1, CYYR1, PLEK2, FBLN5, ST6GALNAC3, CCL22, CXCL16, CAVIN3, H1-4, OTUD7B, NRP1, BOK, LGALSL, TNIP3, CHI3L1, GFPT2, DEFA3, DZIP1L, ERVMER34-1, DTX1, TTC39B, CD3D, DTX3, FRMD4A, GSTT1, CAMK4, DPYSL4, SGCD, LCN2, IGSF3, PKP3, PRKCG, FGFR2, PID1, HRK, ADD2, REG4, PLPP4, PDZK1IP1, ZNF80, THBS4, FAT1, TRIM7, LTF, LOC102724971, CYGB, LRRC4, XCL2, C1orf116, NEBL, SAA1, KNDC1, CCL4, ELAPOR2, CD1A, ALDH1A3, GPR68, RPH3A, LY9, CATSPERB, GRTP1, KLRD1, ARHGAP39, CRYBG2, SVEP1, ANGPT1, FZD3, IGFBP3, SIT1, DIPK1A, B3GNT7, PRCD, CD247, FMO2, AXIN2, PDGFB, CYP2J2, PPL, SH2D2A, FGF17, PKDCC, IGLL5, IPCEF1, TLR8, OSBPL10, CCR9, SHISA7, NID2, ERBB3, MYO1E, KRT19, RADX, FGD5, TSPAN18, LMTK3, LY6K, ENHO, COL6A5, H2BC21, SDC1, PKP1, LCT, ARHGEF37, KCNA6, PARD3B, PLAG1, NRXN2, KIR2DL2, HR, ABCA13, NCR3, KCNS1, EPB41L3, KRT72, SOWAHC, NFATC4, ZNF860, SCARA5, FSD1, IGSF9B, CXCL5, CD1C, SNX7, PROKR2, IL40, SNX22, PCYT1B, RASSF6, DES, UTS2, PI3, PARM1, GZMH, MAP9, GGT5, TUBB1, APOC1, YAP1, ANKRD34B, NTSR1, ELFN2, COL12A1, ATP1A4, AJAP1, PTCRA, FAM241B, FRAS1, AMIGO1, HOOK1, HBB, MEGF10, AQP1, LTA, DOK7, RBPMS2, PDCD1, LYPD6B, AP1M2, ALDH1A1, FBXO2, SORCS3, FHIP1A, TNFRSF13B, KLRK1, IL32, VIT, CA1, CLEC7A, HOXA2, NAGS, ARHGEF12, APBB2, SMIM1, ANXA5, ANKRD28, CYP2S1, HS3ST5, TIGIT, PTCH1, NETO1, WNT7A, SLAMF6, FRZB, CD27, HBA1, MYT1, RNF157, H2BC5, GPAT2, P3H2, HPR, FREM1, BMP2, SLAIN1, FJX1, COL5A3, CNR2, ARK2C, GPM6A, CDH1, CCDC80, PNPLA1, BEST3, PTGER1, TENM1, CDHR5, NAP1L3, CHST3, CDHR1, ARC, ACSS3, H1-5, FAM171A1, GPT, S100A9, PRRT4, NECTIN3, STC2, IGFBP5, PRDX2, KRT6B, PRRT2, IFIT1B, OSBP2, GPRIN3, CMTM5, PAWR, FAM167A, MXRA5, MPPED2, SLC14A1, CLEC4C, TSKU, CDA, HP, ADAMTS9, GSDME, WWTR1, CARD11, APBA2, EPOR, H2BC17, H2AC4, NMNAT2, KLKB1, COL16A1, MCEMP1, CA12, NFIB, FCRL3, TAL1, SOX4, ASGR2, NOS1AP, MMP8, AFAP1, STK33, H2AC13, A2ML1
Column: Table_2.xlsx-Table_S2_DEGs-Unnamed_1
Caption: analysis with edgeR, which resulted in the identification of 2,170 differential expressed genes (DEGs; **Table S2**)  Click here for additional data file

Genes (106): MAF, CCDC50, ARPIN, TUSC1, PLEK2, APP, DBNDD1, CYP2S1, DNTT, ALDH1L2, TUBB1, ID3, FMN1, TMEM45A, FERMT1, MCEMP1, RHD, WLS, RPS6KL1, SNTB2, SLAMF6, DTX1, STAT4, CHI3L1, C8orf88, RBPMS2, DMTN, RETREG1, RPH3A, GLT1D1, ITGB3, LDOC1, SNPH, DLG3, TSPAN18, PDE5A, HLF, FRMD4A, ALOX15B, FHL2, PNPLA1, MME, CECR2, ORM1, WFS1, PLCG1, ATG9B, KEL, SLC44A4, ISG20, ENPP5, SDK1, SUSD3, BLNK, PCOLCE2, GP6, ITPR3, ALOX12, AZIN2, ELAPOR2, C1orf116, TIAM1, CCND1, CDK5R1, KCNJ15, PECR, PPP1R9A, TMEM38A, CHIT1, PF4, TBC1D4, CDH2, TAL1, GATA1, APBB1, MDFI, DSG2, ABCA13, PPL, DENND2B, FRMD6, KRT80, XK, THRB, HHLA2, ARK2C, LIN7A, FAM171A1, CKAP4, MCOLN2, SEMA6A, STOX2, FGF13, TFCP2L1, BMP2, ARSG, PPBP, CD72, HEPACAM2, LPAR4, SMIM1, TOX2, ANGPT1, CD7, HBD, PACSIN1
Column: Table_3.xlsx-tableS2_CN_AML_110_prognostic_r-Unnamed_0
Caption: from all DEGs, we identified 110 DEGs significantly associated with the clinical outcome ( **Table S3**)  Click here for additional data file

Genes (104): CDK5R1, PPBP, SUSD3, ORM1, HBD, FHL2, C1orf116, ANGPT1, ISG20, HHLA2, STAT4, DTX1, SDK1, FRMD4A, ALDH1L2, ENPP5, MAF, ITGB3, DBNDD1, MME, TSPAN18, BLNK, SNTB2, MCEMP1, TBC1D4, DSG2, BMP2, PLCG1, RETREG1, HEPACAM2, ALOX12, CECR2, LDOC1, KRT80, SEMA6A, LIN7A, PECR, MCOLN2, RPS6KL1, CCDC50, CDH2, LPAR4, STOX2, XK, ALOX15B, CD72, TMEM45A, CKAP4, KCNJ15, RHD, PDE5A, CHI3L1, ELAPOR2, THRB, MDFI, APP, ID3, C8orf88, CD7, PACSIN1, DLG3, RBPMS2, DMTN, WLS, PNPLA1, SMIM1, ITPR3, GATA1, TFCP2L1, PCOLCE2, APBB1, TUSC1, TIAM1, CHIT1, FRMD6, FAM171A1, GP6, FERMT1, WFS1, TMEM38A, KEL, CYP2S1, CCND1, ARK2C, SNPH, PF4, SLC44A4, PLEK2, ABCA13, ARSG, TUBB1, HLF, DENND2B, PPL, GLT1D1, FGF13, TOX2, FMN1, RPH3A, TAL1, DNTT, SLAMF6, PPP1R9A, ATG9B
Column: Table_3.xlsx-tableS2_CN_AML_110_prognostic_r-Unnamed_1
Caption: from all DEGs, we identified 110 DEGs significantly associated with the clinical outcome ( **Table S3**)  Click here for additional data file

Paper: PMC8190396
